Paper: PMC3647245
Source: Rummagene, which extracts columns of genes from supplementary tables. Genes are given as human symbols even where the study used another organism, and not in the table's order.

Column: 43306_Bae_DataSheet1.DOCX-2-Unnamed_3
Caption: Click here for additional data file
Genes (8): TWIST1, COX5A, MICAL2, ANKRD44, GRM5, REPIN1, SCN1A, SCN5A

Column: 43306_Bae_DataSheet1.DOCX-3-Unnamed_3
Caption: Click here for additional data file
Genes (9): GRM5, CMTM8, SCN5A, ANKRD44, ASIC2, SHC3, FERMT1, SCN1A, MICAL2

Column: 43306_Bae_DataSheet1.DOCX-4-Unnamed_2
Caption: Click here for additional data file
Genes (9): FERMT1, TRPA1, TNNT3, ANKRD44, COX5A, MCTP1, SLC9A9, MPI, FAM219B

Column: 43306_Bae_DataSheet1.DOCX-7-Unnamed_2
Caption: Click here for additional data file
Genes (6): KIRREL1, GRM5, ASIC2, TWIST1, PAPLN, REPIN1

Column: 43306_Bae_DataSheet1.DOCX-8-Unnamed_2
Caption: Click here for additional data file
Genes (5): SHC3, NXN, FAM53B, UPK3A, MICAL2

Column: fgene-04-00065.nxml--Gene
Caption: least heritable (h2 = 18%). The heritability estimates for conscientiousness, extraversion, and neuroticism were **3**  Summary of SNPs from previous GWAS that replicated in the LLFS and the NECS–IKBKAPGALNTL4PACS1PTPRFSORCS3TMEM16DSHROOM3BCAS3
Genes (8): BCAS3, ELP1, SORCS3, PACS1, GALNT18, PTPRF, ANO4, SHROOM3
